Paper: PMC11863200
Gene lists read by software from the paper's tables and supplementary files (Rummagene). Names were converted to human gene symbols, whatever the organism studied; row order is not kept.

Column: 41587_2024_2245_MOESM3_ESM.xlsx-Supplementary_Table_2-Unnamed_1
Genes (262): AARSD1, AASS, ABHD14B, ABITRAM, ACBD6, AFMID, AGAP2, ALDH1A1, ALG3, ALKBH2, ANAPC16, AP3S1, APIP, APOO, APRT, ARL16, ARMCX5-GPRASP2, ASCC1, ATG7, ATOX1, B4GALT7, B4GAT1, BAX, BCAP29, BCS1L, C16orf46, C17orf114, C19orf47, C1QA, C1orf53, C2orf76, C9orf85, CAB39L, CAMKK1, CAMKMT, CASP8AP2, CCDC34, CCDC92B, CDKL3, CDKN3, CENATAC, CENPS-CORT, CHADL, CHCHD3, CHCHD5, CKLF, CLDND2, CMC2, CMC4, COASY, CPLX2, CPT1A, CRCP, CRIP3, CUEDC2, CYB5A, CZIB, DCXR, DDRGK1, DEMA1, DGUOK, DHRS4L2, DHX58, DNAJA3, DNAJB12, DNAJC4, DPYD, DRC10, EAPP, EEF1AKMT1, ELAVL3, EPHX4, FABP6, FAM241B, FAM47E, FARS2, FBXW5, FCF1, FLAD1, GALNTL5, GAP43, GLMP, GMFG, GNG13, GNG5, GNLY, GPR55, GTF2H5, GTPBP6, GUSB, H1-0, H2AC6, H2BC12, HAUS4, HCFC1R1, HDDC2, HEMK1, HIGD1B, HLA-DPB1, HSCB, HSD17B14, IFI27L1, IFNAR1, IFT25, IFT38, IGFLR1, ING5, ITGAE, ITGB1BP1, JTB, KHK, KIF17, KIF27, LRMDA, LY6G5C, LYPD5, LYPD8, MANBAL, MAOB, MAPK3, MDP1, METTL17, METTL6, MFF, MISFA, MMP28, MRPL18, MRPS17, MRPS18B, MRPS33, MT1A, MTERF1, MTHFS, MTMR4, MYADM, MYL3, MYL5, MZT2A, NAA16, NABP2, NANOS3, NAPA, NAT14, NAT9, NDUFV3, NELFA, NFU1, NIF3L1, NKAIN4, NME5, NQO2, NSMCE2, OAZ1, OAZ2, OGDH, PAK1IP1, PAXX, PBRM1, PCBD1, PDAP1, PI16, PIGC, PIP5K1B, PLGRKT, PLPP1, POLB, POLR2F, PPIL3, PPP1R14A, PRCD, PRX, PSENEN, PSMG2, PSTK, PSTPIP1, PTMS, RAB4B, RAB6B, RABEPK, RANGRF, RBM34, RCC1L, RGS14, RGS20, RILP, RILPL2, RMDN3, ROM1, RSPH1, RWDD1, RWDD3, SAC3D1, SDC3, SDF4, SDHAF4, SEC14L1, SERGEF, SERP2, SF3B6, SFTA2, SFXN5, SH3YL1, SLC25A17, SLC26A1, SLC27A3, SLC27A5, SLC44A1, SMPDL3A, SNX8, SPACA9, SPOUT1, ST3GAL5, STKLD1, STX4, STYXL1, SURF2, TCEAL1, TEX29, THEMIS2, TLN1, TMEM125, TMEM14B, TMEM179B, TMEM186, TMEM278, TMEM42, TMOD1, TP53TG5, TPPP3, TREM2, TSLIG1, TSPAN19, TTC32, UFM1, USP17L20, VAMP5, VPREB3, VPS25, VTI1B, WDR4, WDR53, YTHDF2, ZBTB25, ZFP2, ZMAT5, ZMYND12, ZNF135, ZNF273, ZNF429, ZNF500, ZNF530, ZNF544, ZNF562, ZNF566, ZNF577, ZNF749, ZNF771, ZNF776, ZNF789, ZNF852, ZNF98, ZSWIM1

Column: 41587_2024_2245_MOESM3_ESM.xlsx-Supplementary_Table_5-Unnamed_1
Genes (8): CPLX2, CYC1, DGUOK, MAOB, PSENEN, SLC26A1, TMOD1, WDR4
